Source: Rummagene, which extracts columns of genes from supplementary tables. Genes are given as human symbols even where the study used another organism, and not in the table's order.

Genes (50): UAP1, ILF2, MRPL55, ARPC5, IFI16, ADAR, RGS2, PFDN2, PARP1, HAX1, EPRS1, H3-3A, TAGLN2, CTSS, UFC1, RGS1, SSR2, LAMTOR2, NENF, JTB, DPM3, CCT3, LTAP1, RBM8A, MCL1, HNRNPU, KRTCAP2, MRPS21, TIMM17A, H2BC21, MDM4, B4GALT3, BTG2, TSTD1, MGST3, RPS27, SNRPE, TMCO1, COX20, PMVK, MPC2, PSMD4, PSMB4, ARF1, SLAMF7, GUK1, LMNA, NAXE, TOMM20, SDHC
Column: 41467_2021_26951_MOESM4_ESM.xlsx-Tabelle1-Gene
Caption: without 1q gain we defined a +1q signature based on recurrently upregulated genes (Fig. **2**)  Data set 2

Genes (27): HNRNPU, APH1A, CD63, SEC11C, ADAR, UBE2L6, TSC22D3, JUN, DERL3, JUNB, FOSB, HERPUD1, TPST2, PRRC2C, PYCR2, TOMM20, XBP1, SEMA4A, DUSP1, TNFRSF17, BUD23, RGS2, LY9, CXCR4, MRPL24, TMED10, SH2B2
Column: 41467_2021_26951_MOESM4_ESM.xlsx-intersect_4-HLA-B
Caption: without 1q gain we defined a +1q signature based on recurrently upregulated genes (Fig. **2**)  Data set 2

Genes (7): CD244, LAG3, PDCD1, TIGIT, CTLA4, VSIR, HAVCR2
Column: 41467_2021_26951_MOESM8_ESM.xlsx-Figure_5-Figure_5_H_IMiD; 41467_2021_26951_MOESM8_ESM.xlsx-Figure_5-Figure_5_H_PI

Paper: PMC8630108
